Paper: PMC10286240 (part 1 of 4)
Source: Rummagene, which extracts columns of genes from supplementary tables. Genes are given as human symbols even where the study used another organism, and not in the table's order.

Column: Table_2.docx-0-Gene_symbol; Table_1.XLSX-Table_3-HUBGENES; Table_1.XLSX-Table_3-Unnamed_1
Caption: module 1 and module 2 hub genes and their major roles are tabulated in **Supplementary File 2**  Click here for additional data file
Genes (26): ACTB AKT1 ALB BDNF CAV1 CD4 CDC42 CDH1 DLG4 EGF EGFR FN1 GAPDH GFAP GNB1 HSPA8 INS ITGA2B ITGB1 MAPK8 PSMD2 RBX1 RUNX2 SRC TP53 VAMP2

Column: fmed-10-1151046.pdf-7-Betweenness
Genes (20): ABCC8 ACTB CAV1 CDC42 FKBP1A GFAP GNB1 HMBS HSPA8 ITGA2B MAPK8 MYL6B OAZ1 PIK3CG PSMD2 RBX1 RUNX2 SLC12A1 SNRNP70 VAMP2

Column: fmed-10-1151046.pdf-7-Closeness
Genes (20): ACAN ACTB CAV1 CDC42 GFAP GNB1 HSPA8 ITGA2B MAP2K3 MAPK8 PGR PIK3CG PRKCZ PSMD2 PTGS2 RBX1 RUNX2 TRPV1 VAMP2 WNT4

Column: fmed-10-1151046.pdf-7-Degree
Genes (20): ACAN ACTB CAV1 CDC42 GFAP GNB1 HSPA8 ITGA2B KCNA1 MAPK8 PSMA1 PSMB3 PSMC1 PSMD2 PSME3 PTGS2 RBX1 RUNX2 TRPV1 VAMP2

Column: fmed-10-1151046.pdf-7-MCC
Genes (20): ACAN ACTB CDC42 ELN GFAP HSPA8 MAPK6 OAZ1 POSTN PSMA1 PSMB3 PSMC1 PSMD2 PSME3 RUNX2 SDC4 SPARC SPRED1 TIMP3 TP73

Column: fmed-10-1151046.pdf-8-Betweenness
Genes (20): ACTB AKT1 ALB BDNF CAV1 CD4 CDC42 CDH1 CFTR CYCS DLG4 EGF EGFR FN1 GAPDH INS ITGB1 SNCA SRC TP53

Column: fmed-10-1151046.pdf-8-Closeness
Genes (20): ACTB AKT1 ALB BDNF CAV1 CD4 CDC42 CDH1 DLG4 EGF EGFR ERBB2 ESR1 FN1 GAPDH INS ITGB1 SRC STAT3 TP53

Column: fmed-10-1151046.pdf-8-Degree
Genes (20): ACTB AKT1 ALB BDNF CAV1 CD4 CDC42 CDH1 DLG4 EGF EGFR ERBB2 FN1 GAPDH INS ITGB1 MMP9 SRC STAT3 TP53

Column: fmed-10-1151046.pdf-8-MCC
Genes (19): ATP5ME ATP5MF ATP5MG ATP5PD ATP5PF ATP5PO COX5A NDUFA12 NDUFA6 NDUFA8 NDUFB6 NDUFB7 NDUFB9 NDUFC2 NDUFV1 NDUFV2 UQCR10 UQCRC1 UQCRH

Column: Table_1.XLSX-Table_1-ALZHIMER_S_DISEASE_DEGs
Caption: Bioconductor package in R software. The datasets were analyzed individually and identified the DEGs (**Supplementary Tables S1**)  Click here for additional data file
Genes (2496): AAAS AAK1 ABCD4 ABCF3 ABHD10 ABHD14A ABHD6 ABI2 ABI3 ABLIM3 ABRAXAS2 ACAA1 ACAA2 ACAD11 ACAD8 ACADM ACADVL ACAT2 ACKR2 ACOT2 ACOT7 ACOX1 ACP3 ACTA2 ACTB ACTC1 ACTG1 ACTN1 ACTN4 ACTR10 ACTR2 ACTR6 ACTRT3 ACVR1B ADAMTS6 ADGRG1 ADH5 ADI1 ADIPOR1 ADIPOR2 ADORA2A ADPGK AGGF1 AGO2 AGPAT1 AGPAT2 AGPAT3 AGT AHDC1 AHNAK AHSA1 AIDA AIF1L AIFM2 AIM2 AIMP2 AK1 AKAP1 AKAP7 AKIRIN2 AKR1A1 AKR1B1 AKR1C3 AKR7A2 ALAD ALDH1A1 ALDH3A1 ALDH3B1 ALDH7A1 ALDOA ALG2 ALG6 ALG9 ALKBH6 ALOX5AP ALPL AMD1 AMY2B ANAPC11 ANAPC16 ANAPC5 ANGPTL7 ANKHD1 ANKRD40 ANKRD54 ANKZF1 ANXA1 ANXA2 ANXA4 ANXA5 ANXA9 AP1AR AP1M2 AP1S2 AP2M1 AP2S1 AP3S2 AP4S1 APBA3 APBB3 APCS APEH APEX1 APH1A APIP APLP1 APLP2 APMAP APOA2 APOBEC3C APOD APOL1 APOL2 APOL4 APOO APPBP2 AQP3 ARF1 ARF3 ARF6 ARG2 ARHGAP32 ARHGAP35 ARHGAP9 ARHGDIA ARHGEF1 ARHGEF18 ARIH2 ARL4A ARL5A ARL6IP4 ARL6IP5 ARL8A ARMC1 ARPC1B ARPC4 ARPC5L ARPP19 ARRB1 ARRB2 ART5 ASB3 ASB6 ASCL1 ASGR2 ASMTL ASNS ASS1 ATAD3A ATAD3B ATF3 ATF4 ATF5 ATG101 ATG13 ATG16L1 ATG4D ATM ATP1A1 ATP1A3 ATP23 ATP5F1A ATP5F1C ATP5F1D ATP5F1E ATP5IF1 ATP5ME ATP5MJ ATP5PB ATP5PO ATP6AP1 ATP6V0B ATP6V0C ATP6V1A ATP6V1C1 ATP6V1G1 ATRIP ATXN7L3B AZI2 AZIN1 AZIN2 B4GALT2 B4GALT3 B4GALT7 B9D1 B9D2 BAAT BAD BAG1 BAIAP2 BAMBI BANF1 BBLN BBS2 BCAP29 BCKDK BCL2L13 BCL7B BCS1L BDH2 BEGAIN BET1 BET1L BEX2 BGN BHMT BICD1 BID BIN1 BIN3 BIRC2 BIRC5 BLMH BLOC1S4 BMAL2 BNIP3L BOK BOP1 BORCS6 BPIFB1 BRD8 BRME1 BRMS1L BRSK1 BSCL2 BST1 BTC BTF3 BTG1 BTN3A2 BTN3A3 BTRC BUD23 BYSL BZW1 BZW2 C11orf24 C11orf52 C11orf68 C11orf71 C12orf75 C19orf12 C1D C1QB C1orf50 C7orf25 CA3 CADPS CALCOCO1 CALCOCO2 CALHM2 CALM1 CALM2 CALM3 CALR CAMK2B CAMK4 CAMKV CANT1 CAPG CAPN1 CAPN3 CAPN5 CAPN6 CAPNS1 CAPNS2 CAPS CAPZA1 CAPZA2 CAPZB CARD19 CARD9 CARS2 CASP2 CASZ1 CAVIN1 CAVIN2 CBR1 CBS CBX1 CBX2 CBX5 CBX8 CBY1 CC2D1B CCDC102A CCDC22 CCDC28B CCDC32 CCDC47 CCDC77 CCDC85B CCDC9 CCDC92 CCDC97 CCDC9B CCKBR CCL2 CCL3L3 CCM2 CCN1 CCNB1 CCND1 CCND2 CCND3 CCNDBP1 CCNF CCNG1 CCNH CCNI CCNL2 CCNO CCSAP CCT3 CCT5 CCT7 CD14 CD151 CD2BP2 CD320 CD36 CD40 CD52 CD55 CD68 CD81 CD9 CD99 CDC20 CDC25B CDC34 CDC42 CDC42EP4 CDC42EP5 CDCA3 CDCA8 CDH1 CDH6 CDIP1 CDIPT CDK16 CDK18 CDK2 CDK2AP2 CDK4 CDK5RAP3 CDK7 CDK9 CDKN1A CDKN2A CDKN2B CDT1 CEBPB CELA3A CELF4 CENPA CENPH CENPM CENPN CENPQ CEP250 CEP43 CEP72 CERS2 CERS4 CERT1 CETN2 CFAP298 CFDP1 CFP CGA CHCHD2 CHEK1 CHEK2 CHERP CHGA CHI3L1 CHI3L2 CHMP1A CHMP3 CHMP5 CHMP6 CHODL CHRDL1 CHST11 CHST8 CHTF8 CHURC1 CIAO2B CIAPIN1 CIB1 CIRBP CISD1 CITED1 CITED2 CKAP2 CKB CKS1B CKS2 CLCC1 CLDN11 CLDN4 CLDN6 CLIC3 CLINT1 CLIP2 CLK2 CLK3 CLMP CLP1 CLPTM1 CLTA CLTRN CMC4 CNBP CNDP1 CNDP2 CNKSR1 CNOT7 CNP CNPPD1 CNPY3 CNRIP1 COG1 COG2 COL5A1 COLEC11 COLGALT1 COMMD5 COMMD8 COPE COPG2 COPRS COPS4 COPS5 COPS6 COPS8 COQ8B CORO1B COTL1 COX10 COX15 COX4I1 COX5B COX6B1 COX7A1 COX7A2L COX7C CPLANE2 CPLX1 CPNE3 CPSF6 CPT1A CPT2 CRACR2A CRAT CRB3 CREB1 CREB3L1 CRELD2 CREM CRIP1 CRIP2 CRIPT CRISPLD1 CRK CRMP1 CSH1 CSNK1D CSNK1E CSNK1G2 CSRP3 CST1 CST7 CSTA CSTB CSTF1 CSTPP1 CTBP2 CTDSP1 CTHRC1 CTNND1 CTPS1 CTRC CTSD CTSG CTSH CTSS CXADR CXCL1 CXCL5 CYBC1 CYBRD1 CYCS CYFIP2 CYP1B1 CYREN CYRIB CYSTM1 DAB2 DAG1 DAZAP1 DAZAP2 DBH DBI DBN1 DBNDD1 DBR1 DCAF11 DCAF7 DCAKD DCPS DCTD DCTN1 DCTN3 DDA1 DDAH2 DDB2 DDC DDI2 DDIT3 DDT DDX1 DDX17 DDX18 DDX19A DDX21 DDX24 DDX27 DDX39B DDX46 DDX49 DDX5 DDX54 DECR2 DEDD DEF6 DEGS1 DENND2D DENR DEPP1 DET1 DGAT2 DGCR6L DGCR8 DGUOK DHDDS DHPS DHRS12 DHRS7 DHRS7B DHTKD1 DHX30 DHX38 DIAPH1 DIDO1 DIRAS3 DKC1 DLG5 DLK1 DLK2 DLST DLX3 DMAC1 DMAC2 DMAP1 DNAAF2 DNAJA1 DNAJA3 DNAJB12 DNAJB6 DNAJC25-GNG10 DNAJC30 DNMT3L DNPEP DOCK8 DOHH DPEP1 DPH1 DPH2 DPM1 DPM2 DPP3 DPP4 DPYD DRC10 DRG1 DRG2 DTNA DUS1L DUS2 DUSP11 DUSP12 DUSP22 DUSP23 DUSP4 DUSP6 DYRK2 EBAG9 EBNA1BP2 EBPL ECD ECH1 ECHDC1 ECHS1 ECPAS ECSIT EDC3 EDEM1 EDEM2 EEF1A1 EEF1A2 EEF1AKMT3 EEF1B2 EEF1D EEF1E1 EEF1G EFCAB11 EFCAB7 EFHD2 EFNA3 EFTUD2 EGLN1 EGLN2 EHMT2 EI24 EIF1 EIF2B2 EIF2S1 EIF2S2 EIF3D EIF3E EIF3G EIF3I EIF3K EIF3L EIF3M EIF4A1 EIF4A2 EIF4A3 EIF4E EIF4EBP1 EIF4EBP2 EIF4G1 EIF4H EIF5 EIF5A EIPR1 ELAVL1 ELF4 ELMOD3 ELOA ELOB ELOF1 ELOVL6 ELP6 EMC8 EMC9 EMD ENG ENO1 ENOSF1 ENSA ENTPD5 ENTR1 ENTREP1 ENTREP3 EPB41L1 EPB41L3 EPCIP EPHA4 EPHX1 EPN3 ERAL1 ERC1 ERCC6L ERG28 ERGIC1 ERGIC2 ERGIC3 ERI3 ERO1A ERVK3-1 ESAM ESS2 ESYT1 ETF1 ETV5 EVI2B EWSR1 EXO1 EXOC7 EXOSC4 EXT2 EYA2 EZH1 EZH2 EZR F12 FAABTP FAAP100 FABP3 FABP4 FADD FAF1 FAF2 FAIM2 FAM110A FAM163A FAM209B FAM50A FANCG FANCI FARP2 FASLG FASN FASTK FASTKD4 FAXC FAXDC2 FBF1 FBXL13 FBXL18 FBXO7 FBXO9 FBXW5 FBXW9 FCGRT FCMR FDFT1 FDX1 FDXR FEM1B FEN1 FEZ1 FGF19 FGF7 FGL1 FH FHIP2B FHL1 FHL2 FHL3 FICD FKBP14 FKBP2 FKBP8 FKBPL FKRP FLCN FLI1 FLOT1 FLOT2 FMNL1 FNBP1 FNIP1 FOCAD FOSL2 FOXA3 FOXM1 FOXN3 FOXP1 FSCN1 FST FSTL3 FTH1 FUCA1 FUCA2 FUS FUT2 FZD7 FZR1 GABARAPL1 GABARAPL2 GADD45G GADD45GIP1 GAL3ST1 GALK1 GALK2 GALNT10 GALNT14 GAPDH GAS2L1 GATA2 GATA3 GATD3 GATM GBA1 GCA GCC1 GCK GCSH GDAP1L1 GDI1 GEMIN7 GEMIN8 GFAP GFM2 GFPT2 GFUS GGA2 GGCT GGCX GGPS1 GHITM GIMAP2 GIMAP5 GIN1 GINS2 GIPC1 GIT2 GJA5 GJB1 GLA GLUL GM2A GMDS GMEB1 GMFB GMPPA GNAS GNAT2 GNB1 GNB3 GNB4 GNB5 GNG11 GNG5 GNGT2 GNPAT GNPDA1 GNPNAT1 GOLPH3 GORASP2 GPAA1 GPBP1L1 GPI GPN3 GPNMB GPR143 GPR87 GPRASP2 GPRC5A GPRC5C GPS1 GPSM1 GRAMD1A GRB2 GRHPR GRIA2 GRIPAP1 GRN GRP GRWD1 GSTA2 GSTM3 GSTO1 GSTP1 GSTT1 GSTZ1 GTF2F1 GTF2F2 GTF2H1 GTF2H4 GTF2I GTF3C2 GTF3C5 GTPBP1 GTPBP6 GYG1 GYS1 GZMA H1-0 H1-2 H2AZ2 H2BC11 H2BC15 H2BC21 H3-3B H4C5 HACL1 HAND1 HAT1 HAUS4 HBE1 HBS1L HCCS HCFC2 HCLS1 HDAC11 HDAC3 HDGF HDGFL2 HEBP1 HECTD3 HECTD4 HERPUD1 HERPUD2 HEXA HEXB HEY1 HGH1 HHEX HIF1A HIGD1A HIGD2A HILPDA HINFP HINT1 HIRIP3 HLA-A HLA-B HLA-C HLA-DQB1 HLA-DRB1 HLA-DRB3 HLA-DRB4 HLA-DRB5 HLA-E HLA-F HM13 HMCES HMG20B HMGA1 HMGB2 HMGCL HMGCS1 HMGN4 HNF1B HNRNPA0 HNRNPA1 HNRNPAB HNRNPC HNRNPF HNRNPK HNRNPU HNRNPUL1 HOMER3 HOOK2 HOXA3 HOXB5 HOXB9 HOXD3 HPCAL1 HPS3 HPS6 HPX HSCB HSD17B11 HSD17B14 HSD17B4 HSD17B8 HSD3B7 HSF1 HSP90AB1 HSPA1A HSPA2 HSPA8 HSPB1 HSPB7 HSPB8 HTATIP2 HUWE1 HVCN1 HYOU1 IARS1 IARS2 ICA1L ICE2 IDH2 IDH3G IDI1 IDS IER2 IER3 IER5 IFFO1 IFI27L1 IFI35 IFI6 IFIT3 IFITM1 IFITM3 IFNGR1 IFRD2 IFT122 IFT56 IFT81 IGFBP2 IGFBP3 IGFBP4 IGFBP7 IGLL5 IGSF21 IL11 IL13RA1 IL17RA IL18 IL1RN ILF3 ILRUN IMP3 IMPDH2 INA ING4 INIP INPP5K INTS10 INTS11 INTS13 INTS15 INVS IP6K2 IPO4 IPO9 IQCB1 ISCA1 ISG15 ISG20L2 ISL2 ISOC1 ISOC2 IST1 ITGA5 ITGAL ITGB2 ITGB8 ITM2B ITM2C ITPK1 JADE2 JAKMIP2 JHY JTB JUN JUNB JUP KANSL2 KAT5 KATNAL1 KATNB1 KAZALD1 KCNH2 KCNN4 KCTD14 KCTD15 KCTD20 KEAP1 KEL KHDC1L KHDRBS1 KIAA0040 KIAA1143 KIF12 KIF1B KIF2C KIFC1 KIFC3 KLC4 KLF13 KLF6 KLHDC2 KLHL12 KLHL20 KLHL41 KLK5 KPNB1 KPTN KRAS KREMEN2 KRI1 KRT18 KRT19 KRT33B KRT6A KRT7 KRT8 KRTAP2-3 KRTAP4-12 KXD1 L2HGDH LAD1 LAMA5 LAMP1 LAMP2 LAMTOR1 LAPTM4A LAPTM4B LARP1 LARP4B LARP7 LASP1 LAT LAT2 LBH LCP2 LENG9 LEPROT LEPROTL1 LETM1 LGALS3 LGALS3BP LGALS4 LIG3 LILRA2 LILRB1 LIMD2 LIME1 LIMK2 LINGO1 LINS1 LIPT1 LMBR1L LMBRD1 LMNA LMNB2 LMO4 LOXL2 LOXL4 LPCAT1 LPCAT3 LPL LPXN LRFN3 LRFN4 LRP3 LRRC1 LRRC59 LRRC61 LRRK1 LRTOMT LSM1 LSP1 LSR LTAP1 LTB4R LUC7L2 LYAR LYPLA1 LYRM1 MAB21L2 MACF1 MACROD1 MACROH2A2 MAD2L1 MAD2L1BP MAGEA1 MAGEA3 MAGEA8 MAGEC2 MAGED2 MAGEH1 MALL MAN1B1 MAN2B1 MANBA MANF MAP2K2 MAP3K11 MAP3K20 MAP3K7CL MAP4 MAP7D1 MAPK14 MAPK7 MAPKAP1 MAPKAPK3 MARK4 MAST2 MAST4 MAT2A MAT2B MATK MAVS MAX MBD4 MBD5 MBIP MBOAT7 MC1R MCCC2 MCL1 MCM2 MCM8 MCRIP2 MCTS1 MDP1 ME2 MED16 MED18 MED21 MED27 MED28 MED29 MED6 MED9 MELK MELTF MEST METRN METTL17 METTL18 METTL26 METTL3 METTL9 MFAP3L MFAP5 MFF MFGE8 MFN2 MFSD2A MGAT1 MGST1 MICU1 MID1IP1 MIEF1 MIEN1 MIF MIOS MKNK2 MKRN1 MLC1 MLEC MLF2 MLH1 MLLT11 MLLT6 MLPH MMAB MMP2 MMP28 MMS19 MOCS3 MON1A MORF4L1 MPP1 MPST MPZ MRGPRF MRPL12 MRPL16 MRPL20 MRPL22 MRPL27 MRPL28 MRPL30 MRPL4 MRPL45 MRPL49 MRPL9 MRPS12 MRPS18B MRPS21 MRPS25 MRPS28 MRPS6 MRRF MRS2 MRTO4 MSANTD3 MSC MSH5 MSH6 MSMO1 MSN MT1X MTA3 MTBP MTF1 MTFR2 MTHFD2 MTMR14 MTO1 MTRF1L MVB12A MVD MVP MXD3 MXD4 MXI1 MYADM MYCBP MYCL MYCN MYEOV MYL12A MYL12B MYL6 MYL6B MYL9 MYO19 MYOT MZB1 MZT2A NAA50 NAAA NABP1 NABP2 NADSYN1 NAE1 NAGK NAGPA NANS NAP1L1 NAP1L4 NARF NARS2 NASP NAT14 NAT9 NAV1 NAV2 NCALD NCAPD2 NCAPG2 NCAPH2 NCBP2AS2 NCKAP1L NCLN NCS1 NDE1 NDRG1 NDRG2 NDRG4 NDUFA12 NDUFA13 NDUFA2 NDUFA6 NDUFB2 NDUFB4 NDUFB9 NDUFC2 NDUFS1 NDUFS2 NDUFS7 NDUFV1 NDUFV3 NECTIN1 NECTIN3 NEK6 NETO2 NEU1 NEUROG1 NF2 NFE2 NFIL3 NFKBIA NFYC NGRN NHERF1 NHLH1 NIBAN2 NINJ1 NIP7 NIPAL3 NIPSNAP1 NIPSNAP2 NIPSNAP3A NKD2 NKG7 NKIRAS1 NMB NME1 NME3 NMT1 NMUR2 NNAT NOA1 NOCT NOL6 NOL8 NOLC1 NOMO3 NONO NOP53 NOSIP NOSTRIN NPC2 NPM1 NPPA NPRL2 NPRL3 NQO2 NR1I2 NR2F6 NR3C1 NRDC NREP NRG1 NRG4 NRP2 NSA2 NSFL1C NSMCE1 NSMCE4A NSUN2 NSUN4 NT5C3B NTF4 NTMT1 NTPCR NUCLEOLIN NUDC NUDCD3 NUDT2 NUDT21 NUDT22 NUDT9 NUP160 NUP42 NUP88 NUP98 NUPR1 NXT1 NXT2 NYNRIN OAS1 OAT OCA2 OCIAD1 ODF2L OGFOD3 OLA1 OLFM1 OMA1 ORMDL1 OS9 OSBPL3 OSM OSTF1 OTUB1 OTUD5 OTULINL P2RY11 P3H2 P3H3 PA2G4 PAAF1 PABIR1 PACSIN2 PAF1 PAFAH1B3 PAGE5 PAGR1 PAK1IP1 PALLD PANK2 PAPSS2 PARL PARVA PBK PBX2 PC PCBD1 PCBP2 PCBP4 PCDHB5 PCDHGC3 PCED1B PCGF1 PCGF2 PCGF5 PCGF6 PCM1 PCSK2 PCSK7 PCYOX1L PCYT2 PDAP1 PDCD10 PDE4D PDGFRA PDGFRL PDHB PDIA3 PDLIM1 PDLIM5 PDXK PDZD11 PDZK1 PECR PELO PEX10 PEX11G PEX16 PEX2 PEX5 PFDN4 PFKL PFKM PFN1 PFN2 PGAM1 PGAP2 PGAP3 PGAP4 PGD PGF PGLS PGM1 PHAF1 PHC1 PHF10 PHF11 PHF21A PHKG2 PHLDA1 PHLDA3 PHOX2B PHTF1 PHYHD1 PHYKPL PI4K2A PI4KB PIAS3 PIDD1 PIEZO1 PIGC PIGG PIGH PIGO PIGS PIGT PIGV PIH1D1 PIH1D2 PIK3R2 PIM2 PIMREG PIP5K1C PITRM1 PITX2 PKNOX1 PLAGL2 PLAT PLAU PLCB2 PLEK PLEKHA1 PLEKHA6 PLEKHB2 PLEKHF1 PLEKHH3 PLEKHJ1 PLEKHO1 PLEKHO2 PLGRKT PLIN3 PLK3 PLLP PLOD3 PLP1 PLPP2 PLPP7 PLXDC2 PMEPA1 PML PMM2 PMP22 PMPCB PMS1 PMVK PNMA6A PNPO PNRC1 POC1A POFUT2 POFUT3 POLD1 POLDIP2 POLE3 POLH POLK POLR1B POLR1D POLR1H POLR2C POLR2I POLR2K POLR2L POLR2M POLR3C POLR3D POLR3GL POM121 POMGNT1 POP4 POP7 POU2F1 POU2F2 PPA2 PPARA PPAT PPCS PPDPF PPIA PPIE PPIL1 PPIL4 PPM1D PPM1G PPM1J PPP1CA PPP1CB PPP1R12C PPP1R15A PPP1R16A PPP1R1B PPP1R2 PPP1R7 PPP2CA PPP2R1A PPP2R3B PPP2R3C PPP2R5C PPP4C PPP4R4 PPP6C PPRC1 PPT1 PQBP1 PRADC1 PRC1 PRCC PRDX1 PRDX3 PRDX4 PREB PRELID1 PRELID2 PRG2 PRIM1 PRKAA1 PRKAB1 PRKAG1 PRKAG2 PRKCH PRKCZ PRKRIP1 PRMT2IP PRMT6 PRMT7 PRNP PROS1 PRPF18 PRPF19 PRPF3 PRPF4 PRPF8 PRPSAP1 PRR11 PRR15L PRR35 PRSS12 PRSS22 PSAP PSAT1 PSD3 PSEN1 PSEN2 PSMA1 PSMA6 PSMB1 PSMB10 PSMB3 PSMB4 PSMB7 PSMB8 PSMC2 PSMC3 PSMC3IP PSMC4 PSMC5 PSMD14 PSMD2 PSMD4 PSMD6 PSMD8 PSMD9 PSME2 PSME3IP1 PSMG1 PSMG3 PSPC1 PTBP1 PTBP2 PTCD3 PTDSS1 PTGES PTHLH PTMA PTMS PTPN2 PTPN23 PTPN6 PTTG1IP PUF60 PUM3 PVR PXN PYCARD PYCR1 PYCR2 PYROXD2 QRSL1 RAB10 RAB11A RAB13 RAB1A RAB26 RAB29 RAB31 RAB34 RAB39B RAB3A RAB4A RAB5A RAB7A RAB7B RAB9A RABEPK RABL6 RAC2 RAC3 RACK1 RAD51C RADIL RAMAC RAN RANGAP1 RAP2C RAPSN RARRES2 RARS1 RASL11B RASSF5 RAX2 RBKS RBM10 RBM14 RBM19 RBM23 RBM3 RBM4 RBM41 RBM42 RBM48 RBM5 RBM8A RBMS1 RBMX RBX1 RCAN1 RCN1 RCN2 RCSD1 RDH11 RDH13 REC8 REEP3 REEP4 REEP5 REEP6 RELA RENBP REPIN1 REXO2 RFC3 RFWD3 RFX5 RGP1 RGR RGS1 RGS14 RGS19 RGS4 RHBDD2 RHEB RHOD RHOF RHOT2 RIDA RIMBP2 RIN1 RING1 RIPOR2 RLBP1 RMC1 RMDN3 RMND5A RMND5B RNASE1 RNF126 RNF13 RNF130 RNF166 RNF167 RNF208 RNF31 RNF40 RNF5 RNF7 RNGTT RNH1 RNLS RNPEP ROR1 RORA RPA2 RPA3 RPAP1 RPL10 RPL10A RPL10L RPL13 RPL13A RPL14 RPL17 RPL18 RPL19 RPL23A RPL27 RPL27A RPL28 RPL3 RPL31 RPL35 RPL35A RPL36 RPL36A RPL36AL RPL37A RPL38 RPL39 RPL39L RPL4 RPL41 RPL6 RPL7 RPL7A RPL9 RPLP0 RPLP1 RPN2 RPP25 RPRM RPS10 RPS11 RPS12 RPS13 RPS14 RPS15A RPS17 RPS19 RPS25 RPS27 RPS27A RPS28 RPS3A RPS4X RPS5 RPS6 RPS6KA2 RPS6KB2 RPS9 RRAD RRAS RRAS2 RRP8 RRP9 RRS1 RSL24D1 RSU1 RTCB RTF2 RTKN RTL8A RTL8C RTN2 RTN3 RTN4 RUVBL1 RUVBL2 RXRA RXYLT1 S100A10 S100A11 S100A16 S100A3 S100A6 S100P SAAL1 SAC3D1 SACK1D SAE1 SAMM50 SARAF SART1 SAT1 SAT2 SC5D SCAMP2 SCAMP3 SCAP SCARB2 SCP2 SDF4 SDHA SDHAF2 SDHB SDHD SDSL SEC11A SEC13 SEC22A SEC23B SEC24A SEC24C SEC61A1 SEC61B SECISBP2 SEH1L SELENOI SELENOK SELENOS SEMA3B SEPHS2 SERBP1 SERGEF SERINC2 SERPINA1 SERPINB1 SERPINB2 SERPING1 SERTAD4 SETD4 SETMAR SF3B2 SF3B3 SF3B4 SF3B5 SFXN3 SGK1 SGTA SH2B3 SH2D2A SH2D3A SH2D4A SH3BP1 SH3BP5 SH3GLB1 SHD SHMT1 SHPK SIGIRR SINHCAF SIRAL1 SIRT5 SIRT6 SIRT7 SKA1 SKIC2 SKIC8 SLA SLC11A2 SLC12A4 SLC17A5 SLC18A1 SLC19A1 SLC1A5 SLC1A7 SLC22A5 SLC25A1 SLC25A11 SLC25A16 SLC25A19 SLC25A22 SLC25A3 SLC25A37 SLC25A39 SLC25A44 SLC25A6 SLC27A3 SLC29A1 SLC2A6 SLC2A8 SLC30A5 SLC31A1 SLC35A4 SLC35B4 SLC35D4 SLC37A4 SLC38A10 SLC39A1 SLC39A13 SLC39A3 SLC39A4 SLC39A7 SLC39A8 SLC45A2 SLC4A2 SLC52A2 SLC52A3 SLC5A6 SLC61A1 SLC6A6 SLC75A1 SLC7A7 SLFN5 SLN SLU7 SLX1B SMAD1 SMAD3 SMAD4 SMAD6 SMAGP SMARCAL1 SMARCD1 SMARCD3 SMARCE1 SMG5 SMG9 SMIM2 SMOC1 SMR3B SMS SMU1 SNAP23 SNAP25 SNAPIN SND1 SNRNP25 SNRNP70 SNRPD2 SNRPD3 SNRPN SNX1 SNX27 SNX3 SNX9 SOD2 SOD3 SORBS2 SORBS3 SOSTDC1 SOX2 SP140L SPAG9 SPANXD SPATC1L SPCS1 SPCS2 SPEG SPG21 SPHK1 SPHK2 SPIN2B SPINT1 SPINT2 SPN SPSB1 SQOR SQSTM1 SRD5A1 SRGN SRI SRP19 SRP54 SRRT SRSF2 SRSF4 SRSF5 SRSF6 SSB SSBP4 SSH2 SSH3 SSNA1 SSR3 SSR4 SSX5 ST3GAL5 ST6GAL2 STAC3 STAG2 STARD3 STARD3NL STARD7 STAT1 STAT3 STAT6 STIP1 STK11 STK25 STK26 STK4 STMN4 STOM STOML2 STRADB STRAP STUB1 STX10 STX1A STX3 STX5 STXBP6 SUB1 SUCLG1 SULF1 SULF2 SUMO2 SUMO3 SURF6 SUSD4 SYK SYNE3 SYNGR1 SYNGR2 SYTL2 SYTL4 TACO1 TADA2B TADA3 TAF1A TAF6L TAGLN TAGLN2 TAGLN3 TALDO1 TAMM41 TAPBPL TBC1D22A TBC1D7 TBC1D9B TBCB TBCD TBL3 TCAP TCF25 TCHP TCL1A TCOF1 TCP1 TDP1 TDP2 TEAD2 TECPR1 TECR TEDC1 TEFM TELO2 TERF2IP TFAP4 TFB2M TFDP1 TFG TFPT TGFB1 TGFB1I1 TGFBI TGOLN2 THAP12 THAP2 THAP4 THAP7 THEM4 THG1L THOC5 THOP1 THY1 TIGAR TIMM10B TIMM17A TIMM8A TIMP1 TK1 TLL1 TLX2 TM2D3 TM4SF1 TM7SF3 TM9SF3 TMA7 TMBIM1 TMBIM6 TMC6 TMCO6 TMED3 TMEM100 TMEM108 TMEM128 TMEM129 TMEM147 TMEM14B TMEM160 TMEM164 TMEM204 TMEM205 TMEM230 TMEM234 TMEM248 TMEM38B TMEM43 TMEM51 TMEM70 TMEM71 TMEM79 TMEM80 TMEM87A TMEM9 TMEM98 TMOD1 TMSB10 TMSB15A TMSB4X TMT1A TMUB1 TNFAIP8 TNFRSF14 TNFRSF21 TNFRSF9 TNIP1 TNIP2 TNNT1 TNPO3 TOMM34 TOMM40 TOR3A TOX2 TOX4 TP53 TP53I11 TP53RK TPD52L2 TPI1 TPM1 TPM2 TPM3 TPMT TPPP3 TPT1 TRA2B TRAF3IP2 TRAF4 TRAFD1 TRAM1 TRAP1 TRAPPC14 TRAPPC2B TRIB2 TRIM13 TRIM16 TRIM31 TRIM43 TRIM52 TRIM62 TRIML1 TRIOBP TRIP13 TRIP4 TRIP6 TRIR TRMO TRMT1 TRMT2B TRPC4AP TRPV6 TSEN34 TSG101 TSLIG2 TSN TSNAX TSPAN1 TSPAN18 TSPAN3 TSPAN31 TSPAN32 TSPAN5 TSPAN8 TSPO TSR1 TSR3 TSSC4 TTC4 TTK TTLL12 TTLL3 TUBA1B TUBA1C TUBA3C TUBA4A TUBB4B TUBG1 TUBGCP2 TUBGCP3 TUBGCP4 TUFM TUFT1 TVP23C TWSG1 TXNDC11 TXNDC12 TXNDC17 TYMS TYROBP TYW2 U2AF1 UAP1 UBA1 UBAC1 UBAP1 UBB UBC UBE2A UBE2B UBE2C UBE2D4 UBE2G2 UBE2I UBE2Q1 UBE2S UBE2V2 UBE3A UBLCP1 UBQLNL UBXN1 UBXN6 UCK2 UCP2 UFC1 UFD1 UFM1 UGP2 UNC119B UNC45A UPK1B UPP1 UQCRC1 UQCRH URM1 USB1 USE1 USH1C USP10 USP14 USP18 USP21 USP25 USP47 UTP14A UTP3 VAC14 VAMP3 VAMP4 VAMP8 VANGL1 VAT1 VCAM1 VCF1 VDAC1 VDAC2 VGLL4 VIM VIP VIPAS39 VKORC1 VOPP1 VPS26B VPS28 VPS29 VPS33A VPS33B VPS37B VPS4A VPS51 VPS72 VPS8 VSIG10 VSIG2 VSIR VTI1B WAC WAS WASHC3 WDFY3 WDR12 WDR13 WDR25 WDR33 WDR4 WDR45 WDR45B WDR46 WDR5 WDR59 WDR74 WDR77 WDR82 WIPF1 WIPI2 WNT6 WRAP53 WSCD1 WTAP WWP2 XBP1 XKR8 XPNPEP1 XPO6 XRCC4 XRCC5 XRCC6 XRN2 XTBD1 YBX1 YBX3 YEATS4 YIF1A YJU2 YJU2B YKT6 YPEL3 YRDC YTHDF2 YWHAB YWHAE YWHAH YWHAZ YY1AP1 ZBED1 ZBED2 ZBTB32 ZBTB38 ZBTB7B ZC2HC1A ZC3H12A ZC3HAV1L ZCCHC17 ZCCHC8 ZCWPW1 ZDHHC16 ZDHHC3 ZDHHC9 ZFP36L1 ZFP36L2 ZFP64 ZFTRAF1 ZGPAT ZKSCAN7 ZMAT3 ZMIZ1 ZMIZ2 ZMYM3 ZMYM4 ZMYM6 ZNF146 ZNF174 ZNF202 ZNF234 ZNF24 ZNF256 ZNF263 ZNF273 ZNF3 ZNF324 ZNF346 ZNF395 ZNF408 ZNF414 ZNF446 ZNF486 ZNF503 ZNF524 ZNF551 ZNF557 ZNF559 ZNF566 ZNF580 ZNF653 ZNF655 ZNF669 ZNF670 ZNF672 ZNF684 ZNF706 ZNF76 ZNF764 ZNF839 ZNF85 ZNG1A ZPBP ZPR1 ZSCAN20 ZSWIM1

Column: Table_1.XLSX-Table_1-Unnamed_1
Caption: Bioconductor package in R software. The datasets were analyzed individually and identified the DEGs (**Supplementary Tables S1**)  Click here for additional data file
Genes (632): A4GALT AAR2 ABCE1 ACADVL ACP1 ACSM5 ACTG1 ADIRF ADM AEN AGMAT AHDC1 AIMP2 AKR1E2 AKTIP ALG14 ALKBH8 AMACR AMPD2 ANKZF1 ANXA4 AOC1 AP1S3 AP2M1 AP4B1 AP5B1 APBA2 APEH APH1A ARC ARF4 ARF6 ARHGAP19 ARHGEF28 ARL3 ARL4D ARLN ARMC7 ATF4 ATG4D ATIC ATP1A3 ATP1B3 ATP6V0E2 ATPAF1 ATXN10 AUNIP AURKA AURKB B4GALT3 BACE2 BAG3 BORCS7 BRMS1 BTD BTN2A1 BUD13 C19orf25 C1QBP C2orf15 CABYR CAPG CAPN1 CAPNS2 CAST CAVIN3 CBFB CCDC51 CCDC69 CCL13 CD276 CD82 CDC42EP1 CDC45 CDCA8 CDK16 CDK4 CDK5RAP1 CDK7 CDKN2D CENPK CEP19 CEP68 CES1 CFAP20 CHCHD6 CHGA CHGB CHPF CHRNB1 CISD1 CLK3 CLMB CLTRN CMTM6 CNIH4 CNNM2 CNOT9 CNP CNPPD1 COG8 COMMD4 COPS2 COPS7A COPS7B COQ4 CORO2A COX7A2L COXFA4L2 CPA3 CRBN CREB3 CREB3L1 CRISPLD2 CRTAP CRYZL1 CTCF CTNNA1 CTRB1 CWC27 CX3CL1 CXCL14 CXXC5 CYB561A3 CYC1 CYCS DBF4B DBN1 DBNDD2 DBT DDIT4L DHX16 DHX58 DIDO1 DLGAP5 DLL3 DLST DNAAF3 DNAAF5 DNAJC11 DOCK2 DOK4 DPAGT1 DPH2 DPH6 DRC1 DRD2 DTYMK DUSP26 DYDC2 E2F3 E4F1 EDN3 EEF1G EHD2 EIF2AK1 EIF3B EIF3C EIF3J EIF4A2 ELL ELP5 EMC6 EML4 EMP2 EPHX2 EPS8L1 ERGIC1 ETNK2 ETS1 EXO5 EXOSC3 F2RL1 F3 FAAP100 FADS1 FAM120B FAM131C FAM234A FAR1 FASTKD4 FASTKD5 FAXC FBXL8 FBXO11 FBXO17 FBXO27 FBXO31 FERMT2 FERRY3 FHL3 FKBP10 FNDC10 FOXS1 FSCN1 FTL FUBP3 FXR2 FXYD2 G3BP1 GADD45G GALNT15 GASK1B GATA2 GCC1 GET1 GINM1 GLO1 GLUL GMNN GMPPB GNB2 GNB3 GNG10 GNPDA2 GPATCH3 GPKOW GSS GTPBP8 GYPA H2AC25 H2AZ2 H3C8 HACD1 HACL2 HADH HARS1 HAUS8 HAVCR1 HEMK2 HIF1AN HJURP HKDC1 HOMER1 HPGD HPS1 HROB HSD17B12 HSPB1 ICA1 IDH3A IFI44L IFRD2 IGFBP3 IGFBP6 IGIP IKZF1 IL17RC IL18 IL2RG IL32 ILRUN INPP1 INTS12 INTS15 ISCU IST1 ITGB3BP JKAMP JUP KAT14 KCNJ8 KDELR2 KHK KIAA1191 KIFC2 KLF5 KLK3 KLRC1 KLRG1 KPNA6 KRT17 KRT18 KXD1 L3HYPDH LARP1 LENG1 LEO1 LETM1 LHPP LONP2 LRRC14 LRRC45 LYZ MAGEA11 MAGEA3 MANBAL MAPKAPK3 MAPT MBOAT2 MCM3AP MCM7 MED31 MEN1 MEOX2 MEPCE METTL14 MGLL MGME1 MID1IP1 MID2 MKNK1 MMP1 MMS19 MNAT1 MRFAP1L1 MRGBP MRPS2 MT1G MTERF1 MTERF3 MTHFSD MTRES1 MTRFR MUS81 MUTYH MVB12B MYL11 NAB2 NBPF1 NDC1 NDUFA3 NDUFA9 NDUFAF7 NDUFB1 NECTIN2 NEK9 NELFA NFIB NFKBIB NFKBIE NFYB NIPA2 NMNAT2 NOC2L NOL11 NQO1 NR4A2 NRBF2 NRIP3 NRP1 NTHL1 NUCB1 NUCLEOLIN NUP133 NUP85 NVL OGFR OGT OIP5 OLFM2 ORC4 OSBPL11 OSGEPL1 OXNAD1 P2RY6 PABPN1 PAIP1 PARS2 PCBP4 PCOLCE PCOLCE2 PCSK1N PDCD6 PDE6B PDIA5 PEF1 PEX11B PEX16 PEX19 PEX26 PGP PHF20L1 PIAS4 PIN1 PKD1L2 PKM PLAAT4 PLCG2 PLCXD1 PLEKHA8 PLPBP PLPPR3 PLXNB2 PMVK PNLIPRP1 PNPLA3 POLL POLR2H POLR3F POMZP3 PPARA PPARG PPCDC PPIB PPIH PPP1R14B PPP1R3C PPP1R7 PRDX2 PREPL PRR13 PRR14 PSENEN PSMC1 PSMC6 PSMD11 PSME3 PSMG1 PSTPIP1 PTGS2 PTN PTPA PTPN11 PTPN4 PUM1 RAB22A RAB7A RABL2B RAC3 RAD1 RALGAPB RAP1GDS1 RB1CC1 RBBP9 RBCK1 RBM19 RBX1 RCN3 RCVRN RERG RETSAT RFC5 RGS3 RHAG RIDA RIOK2 RIOX1 RIPK2 RNASEH2A RNF10 RNF11 RNF146 RNF183 RNPEPL1 ROPN1B RPL13 RPL18 RPL34 RPL9 RPLP0 RPP30 RPS2 RPS3 RPSA RRP1 RSL1D1 RSL24D1 RSPRY1 RSU1 RTF1 RUVBL2 RWDD2A RWDD3 RWDD4 S100A11 S100A13 S1PR1 SCAMP3 SCG3 SCNM1 SDC3 SERINC3 SERPINA4 SERTAD1 SESN3 SF3A3 SF3B6 SFTPC SGTB SH3PXD2B SH3YL1 SKP1 SLC10A4 SLC18A1 SLC22A17 SLC23A2 SLC25A13 SLC25A17 SLC25A4 SLC25A46 SLC30A5 SLC30A9 SLC35F5 SLC39A1 SLC39A14 SLC5A6 SLC7A11 SLCO4A1 SMIM7 SNAI2 SNRPG SOCS2 SORD SP100 SPAG16 SPIN1 SPOCK3 SPRTN SQSTM1 SRP54 ST6GALNAC5 STK3 STMN3 STN1 STOML2 STRBP STX7 STXBP1 SULT1A1 SYAP1 SYT11 TAF11 TANGO6 TATDN1 TBC1D22A TBCE TBPL1 TCEAL1 TCF3 TCN2 TGIF1 THAP4 THEM6 THOP1 THSD4 TIFA TLE2 TMED1 TMED5 TMEM106A TMEM107 TMEM11 TMEM115 TMEM121 TMEM161A TMEM214 TMEM59 TMEM60 TMIGD2 TMSB10 TNFSF13 TNNC2 TNNI1 TNNT1 TOMM40 TPD52L1 TPP1 TPST1 TRA2A TRAPPC12 TRIM21 TRIM31 TRIM62 TRIOBP TRMT2A TRPM8 TSC22D4 TSEN34 TSPAN1 TSPAN3 TSR3 TST TTC19 TTC28 TTC33 TUBB3 TUBB4B TUBGCP4 TWF2 TXNL1 TXNRD2 U2AF1 UBA5 UBE2E1 UBE2F UBE2G1 UBE2W UBIAD1 UBL4A UCHL1 UMPS UNC45A UQCRB USP33 USP39 USP48 USP53 UXT VAMP3 VARS2 VIPR2 VIRMA VPS28 VPS45 VTN VWA1 VWA5A WBP1L WDR45B XAGE2 YARS1 YBX1 YBX3 YIPF2 YIPF5 ZBTB5 ZBTB8A ZC3H7A ZDHHC16 ZNF175 ZNF205 ZNF274 ZNF3 ZNF331 ZNF37A ZNF410 ZNF503 ZNF526 ZNF622 ZNF765 ZUP1

Column: Table_1.XLSX-Table_1-Unnamed_2
Caption: Bioconductor package in R software. The datasets were analyzed individually and identified the DEGs (**Supplementary Tables S1**)  Click here for additional data file
Genes (15): ACTB ACTG1 ALDOA CAP1 DDX21 DDX5 EFHD2 GPR108 HERPUD1 LAT2 NOL6 PRRT1 RPL7A RPL9 RPS6KB2

Column: Table_1.XLSX-Table_1-Unnamed_3
Caption: Bioconductor package in R software. The datasets were analyzed individually and identified the DEGs (**Supplementary Tables S1**)  Click here for additional data file
Genes (310): ABCB7 ABHD11 ACBD6 ACOT13 ACSF2 AJUBA AKIRIN2 AKR1B1 ARAF ARF5 ARHGAP32 ARHGDIA ARHGEF18 ARHGEF25 ASB3 ATF3 ATF5 ATP5MF ATP6V0B B4GALT7 B9D2 BCAP29 BCKDHA BCL2L12 BEX3 BNIP2 BRSK1 BTF3 BTG1 C14orf93 C2orf42 C5AR1 CALCOCO1 CALCOCO2 CAMKV CAPN1 CAPN6 CAPZB CASP2 CCNF CD151 CD19 CD2BP2 CDC20 CDH1 CEACAM6 CEBPB CELA3A CENPO CFAP298 CFL1 CGA CHAF1B CHMP3 CHMP4A CKAP2 CKS2 CLDN4 CLK3 CLTA COMMD8 COX10 COX7C CPTP CREG1 CRELD1 CRH CRISPLD1 CSTA CSTF1 CSTPP1 CXCL11 CYCS CYFIP2 DAG1 DBN1 DCAF12 DCTN6 DDT DDX17 DDX24 DDX54 DGCR8 DHRS12 DHRS7 DIRAS3 DNPEP ECE2 EIF1 EIF2AK4 EIF2S2 EIF3H EMC4 ENDOG EPDR1 ERCC6L ERGIC1 ERGIC3 ETS2 ETV4 EZH2 FAM3A FBXO9 FEZ1 FIBP FKBP1A FOSL2 FOXM1 FZD7 GAL3ST1 GALK1 GAPDH GEMIN7 GLOD4 GLRX3 GLYAT GNG11 GNL3 GNPDA1 GPR132 GTF2H4 H2AC6 HEBP1 HEBP2 HNRNPAB HNRNPF HPX HSP90AB1 IFT27 INPP5K JUNB KATNB1 KIF1B KLC1 KLK5 KPNA3 KRT33B LASP1 LAT LIMK2 MAT2B MLEC MLLT11 MON1A MPST MPV17L2 MRPL13 MRPL27 MRPS25 MRPS5 MSC MSH5 MTCH1 MTMR1 MYRF NAA10 NAA50 NAGA NCK1 NDUFA6 NDUFB10 NDUFS2 NECAB1 NELFCD NENF NGRN NKG7 NLN NOCT NONO NR1I2 NRBP1 NSDHL NUCLEOLIN NYNRIN ODF2L OTUB1 PCIF1 PCMT1 PDIA4 PGF PHF1 PIGO PLEKHH3 PLGRKT PLIN2 PNPO POLR2I POLR3D PPIL1 PPM1G PPP1CB PPP1R16A PPP2R1A PRDX1 PRKAR2A PRPF8 PRR13 PSMA1 PSMA3 PSMA7 PSMD13 PSMD9 PSMG3 PSPC1 RAB25 RAB32 RAPGEF3 RASL11B REEP2 RIC8A RLIM RPA2 RPL13 RPL23 RPL24 RPL31 RPL36A RPL36AL RPL37A RPL39L RPL5 RPL6 RPL8 RPLP0 RPLP1 RPLP2 RPS13 RPS20 RPS24 RPS25 RPS3A RTL8C RXRA RXRG SACK1D SAMM50 SAT2 SCGN SCLY SCMH1 SERF2 SF1 SH2D4A SLA SLC10A3 SLC11A2 SLC25A3 SLC2A5 SLC38A10 SLC39A1 SMARCD3 SMG9 SND1 SNF8 SPCS1 SPSB2 STAR STARD5 STK25 SULT1A1 TACO1 TBC1D23 TBCD TCF19 TCOF1 TECR TERF2IP THRA THY1 TIMP1 TM7SF2 TMEM128 TMEM51 TMEM70 TMEM9 TNFRSF10A TNNT1 TOR1B TPM1 TRIM55 TRIM9 TRIT1 TUBA1C TUBB TUBB6 TUBGCP2 UBTD1 UQCRC1 UXT VAMP4 VAT1 VCAM1 VPS37B VPS37C VPS51 VPS53 WARS1 WRAP53 WWP2 XPNPEP3 XRCC6 YJU2 ZBTB37 ZCCHC17 ZCWPW1 ZMAT5 ZNF3 ZNF556 ZXDC

Column: Table_1.XLSX-Table_1-Unnamed_4
Caption: Bioconductor package in R software. The datasets were analyzed individually and identified the DEGs (**Supplementary Tables S1**)  Click here for additional data file
Genes (534): ABHD11 ACAN ACSM4 ACSS2 ACVR1B ACVR2B ADAM21 ADCK1 ADCY9 ADGRF1 ADGRG5 ADH1C ADH5 AK6 AKAP6 ALDOB ALG13 ALPK2 ALYREF AMFR ANHX ANK1 ANKH ANKRD49 ANKRD52 ANO3 APLF APOA1 ARHGAP27 ARHGAP32 ARHGAP4 ARHGEF38 ARL9 ARRB2 ASAP2 ASPDH ASPNAT ASPSCR1 ASXL2 ATOSA ATP2B1 ATP6V1C1 ATP8B2 AVPR1B AXIN1 B3GALT1 BDH1 BEND5 BICRA BNC1 BOC BTNL8 C11orf86 C1R C2CD2L C4BPB C5AR2 C5orf46 CA7 CABP1 CACNA1B CACNA1C CACNG3 CADM1 CAPN12 CAPRIN1 CAPS CARS1 CBY2 CCDC154 CCDC92 CCKAR CCNY CD79B CDC25C CDC26 CDC42EP3 CDC5L CDH7 CDHR2 CDK12 CDKN2A CDKN2D CDR2L CEBPZOS CENPA CENPI CERCAM CHD4 CHRNA3 CLBA1 CLGN CLIC4 CMC2 CNEP1R1 CNOT6L CNTN3 COCH COL1A1 COL4A4 COL5A2 COX10 CRNN CSMD1 CSRNP2 CSRP1 CSTB CTBP1 CTU1 CXADR CYP3A4 DAB1 DAPK2 DCAF7 DCAKD DCX DENND5B DERL3 DIO2 DLG4 DNAH5 DNAI7 DNAJC5G DNMBP DPPA3 DPY19L1 DSEL DYNC2I2 DZIP1L EDNRB EFCAB12 EFCAB5 EFNA4 ELFN1 EMP1 ENDOV ENTPD4 EPB41L4B EPHA5 EPHB1 EPS8L1 ERBB2 ERF ETV3 EXOSC1 EYA2 F11R F9 FADS1 FAM13C FAM161A FAM174B FBXO3 FCGR2C FCN2 FFAR3 FGF11 FKBP14 FLRT2 FNIP1 FOLH1 FOXP1 FOXP2 FRMD4A FRMPD3 FRYL GABRA1 GABRB2 GABRP GALE GALNT15 GALP GATAD2A GATM GCK GEMIN7 GHRHR GIPC2 GLRA2 GLRX2 GNAS GPAM GPRC5B GRIK1 GRIN3A GSTA2 GTF3C6 GYPA H1-3 H2BC15 HAS1 HCRT HGF HIF3A HINT2 HIPK1 HIPK2 HLA-DOA HNMT HNRNPM HORMAD1 HOXA10 HOXD12 HOXD3 HPX HSCB HTR1D HYAL3 ICA1L IGFBP1 IKZF1 IL17A IL23R IL36A IL6ST ILDR1 INO80E INTS2 INTS7 IQUB ITGA10 ITGA7 ITGB1 ITGB3 ITGB7 ITIH4 KCNA1 KCND2 KCNK9 KCNQ1 KCNQ4 KDM4D KEAP1 KHDC1L KLF11 KLHDC3 KLHL25 KLRG1 KMT2A KMT2D KRT24 KRT72 LAMA2 LAMA3 LAMB3 LAMC1 LARP4B LATS1 LAYN LDHC LENG8 LGMN LIPI LKAAEAR1 LMBRD1 LMO2 LOC102724813 LOX LRAT LRFN4 LRP3 LRRC17 LRRC37A2 LRRN3 LZTS2 M1AP MAGEA3 MAGEB1 MAGOHB MAMSTR MAN1A1 MAP1B MAP1S MAP3K14 MATN2 MBD4 MCM3AP MCM9 MED13L MED30 MEX3C MICALL1 MLNR MMP10 MMP27 MORF4L1 MRGPRX1 MROH2A MRPL11 MRPL19 MRPS24 MRPS30 MSI1 MTHFD1 MUC19 MUC3B MYO1C MYO7B NARF NCAN NCR2 NDST3 NDUFA9 NDUFB9 NEK4 NFIX NGEF NLGN4X NLRP6 NOS2 NPAS2 NPNT NPRL2 NR1H3 NR2F1 NRCAM NRL NRROS NT5E NTN3 OPALIN OPTC OR1J2 OR51B4 ORMDL2 OTUD3 OTUD7A OTUD7B P2RX5 PAOX PAPPA PAQR8 PARP14 PATJ PCDH9 PCSK1 PDE11A PDE4A PDE4D PDE6B PDLIM3 PDP1 PDZK1 PER1 PER3 PEX5L PIEZO1 PIGL PIGO PIMREG PKD1L1 PLEKHA2 PLEKHG3 PNPLA3 PNPLA4 POLR3G POP4 POU3F1 POU5F1B PPARGC1B PPOX PPP1R3C PREPL PREX1 PRKCA PRMT7 PROCR PRP4K PRTG PSME3IP1 PSMG3 PTGFRN PTHLH PTPN4 PTPN9 PTPRB PTRH1 PWP1 RANBP3L RAP2A RASEF RASGEF1C RASSF5 RBBP5 RCBTB1 RCOR1 RECQL4 REG3G RFX3 RGL2 RGS11 RHEB RHOJ RIPPLY2 RNF112 RNF151 RPL35 RPS28 RPS6KA4 RSBN1L RTTN S1PR1 SACK1C SARS1 SCNN1G SDHC SDSL SEM1 SEMA3A SERPINA5 SERPINB12 SERTAD3 SHANK2 SIGLEC5 SIGLEC7 SIRAL1 SIRT4 SKP1 SLC10A1 SLC17A6 SLC22A12 SLC25A26 SLC2A11 SLC30A6 SLC35F4 SLC47A1 SLC6A14 SLN SMARCA1 SNX11 SOX4 SP7 SPATA16 SPATS1 SPX SQLE SRR SRRM4 SST SSTR1 ST3GAL2 ST8SIA2 STAR STEAP1 STX18 SYCP1 SYCP2 SYNPO SYT8 TAF6L TAT TBC1D15 TBC1D20 TCL1B TEAD2 TEKT4 TEX101 TF TGM6 TIGD3 TIGIT TIMELESS TLCD3A TLX2 TM4SF19 TMED3 TMEM130 TMEM135 TMEM216 TMEM234 TMEM258 TMPRSS4 TNFRSF18 TNP1 TNR TNRC6A TNRC6C TNXB TONSL TOX2 TRABD2B TRAF3 TRIL TRIM17 TRPC1 TSC22D1 TSGA10IP TSHR TSHZ1 TTC5 TTC7A TTL TUBGCP4 TULP2 TXNDC12 UBE2H UNC79 UTS2B VWA3A VWA3B VWA8 WNT10A WNT2B WNT5A WNT5B WNT9B XIAP XKR5 XTBD1 ZFAT ZIC4 ZKSCAN7 ZMYND10 ZNF214 ZNF232 ZNF263 ZNF345 ZNF396 ZNF468 ZNF518A ZNF578 ZNF594 ZNF598 ZNF676 ZNF677 ZNF708 ZNF764 ZNF770 ZNF774 ZNF776 ZNF799 ZNF80 ZNF836 ZNF98
